Gene lists read by software from the paper's tables and supplementary files (Rummagene). Names were converted to human gene symbols, whatever the organism studied; row order is not kept.

Genes (575): ABCB6, ABCG1, ABHD15, ACADVL, ACAT2, ACO2, ACTN4, ADAM15, ADGRG6, ADSS2, AEBP1, AGAP6, AHDC1, AK1, AKNA, ALYREF, AMD1, ANGEL1, ANGPT2, ANKRD52, ANKZF1, ANPEP, AP2A2, ARHGAP24, ARHGAP33, ART4, ASB9, ATG9A, ATP1A1, ATP23, ATP5MG, ATP7B, AUTS2, BCAR1, BCLAF1, BIRC2, BMI1, BPNT1, BRWD1, BTBD7, BTG1, BZW1, CABIN1, CAD, CALD1, CAPN10, CASP2, CBX5, CCDC28A, CCNC, CCNYL1, CCT6A, CD276, CDC26, CDC40, CDC42, CDCA7L, CDCP1, CDK5RAP3, CENATAC, CENPT, CEP170, CERCAM, CERS2, CETP, CHKB, CHMP5, CHN2, CHST10, CHST14, CHTF18, CIC, CIDEA, CISD1, CKAP2L, CLCN6, CLIP2, CLN3, CLPTM1, CLSTN1, CNIH1, CNKSR3, COL4A2, COL6A1, COL8A1, CORO7, CRBN, CRCP, CRIPT, CSAD, CTIF, CTSA, CUL9, CWC27, CYB561, CYTH2, DACH1, DAG1, DCHS1, DENND3, DENND4B, DERA, DGCR2, DGKQ, DIDO1, DLG4, DMWD, DNAJB4, DNAJB6, DNM2, DPM1, DPP7, DSTN, DUS1L, DUT, DYNLT2B, DYRK1A, DYSF, EBAG9, ECE1, EFNB1, EGFL7, EIF2A, EIF2AK3, EIF4G2, ELF1, ENG, ENO2, ENTPD6, EP400, EPHA2, ERC1, ERCC8, ESRRA, EVC, EXOC3, EXOSC9, EXTL3, EZH2, FAM156A, FAM156B, FAM162A, FAM177A1, FAM234A, FAM3C, FAM53C, FBXO5, FCF1, FCRLB, FGFR3, FHIP2B, FKBP10, FLNA, FLRT3, FNTA, FOXK1, FRMD8, FUBP1, FXR1, FYTTD1, G0S2, G3BP1, GAA, GABBR1, GALNS, GAR1, GAS6, GATC, GBA2, GCLM, GDF15, GDPD5, GIMAP4, GIT1, GMIP, GMPS, GNA11, GNB4, GOLGA3, GPC2, GPR3, GPSM2, GRB2, GRN, GSDMB, GTF2E2, GTF3C1, H1-2, HACL2, HADH, HAT1, HDDC2, HDLBP, HELZ, HEY1, HHEX, HIP1R, HIRIP3, HMGB1, HMGCS1, HMOX1, HNRNPA1, HNRNPLL, HOXA10, HOXD1, HSPG2, HTT, HYOU1, IDUA, IFFO2, IFT172, IGFBP2, IMPA1, INSIG1, INTS1, INTS6, IPO4, IPO7, IPO9, IRF2BP2, ITGA2, ITGB5, ITPKB, JAZF1, JUP, KHNYN, KIAA0408, KIAA0753, KIF1C, KIF5B, KIFC2, KLF4, KLHL28, KLHL4, KMT5B, KRCC1, LAMB2, LAMB3, LCAT, LDLR, LIME1, LIPG, LMF2, LPAR6, LRFN4, LRRC42, LSM12, LSM8, LTBP3, LTBP4, LTBR, LYSMD2, LZIC, MAFG, MAN2A2, MAN2C1, MAP1A, MAP1B, MAP3K20, MAPK8IP3, MAPKBP1, MAT2B, MATCAP1, MATR3, MBD1, MBOAT7, MBTPS1, MED12, MEF2A, MEGF8, MERTK, METTL21A, MGAT1, MGAT4B, MIB2, MICAL1, MICALL2, MIER1, MIGA2, MKNK1, MKNK2, MLEC, MMP14, MMP2, MNAT1, MNS1, MOB4, MOGS, MRPL32, MRPL50, MSL3, MSMO1, MTPN, MX1, MYBBP1A, MYO3B, MYO9B, NAGLU, NAXD, NBPF3, NCKAP1, NCOR2, NDST1, NECTIN2, NES, NEURL4, NFE2L1, NIP7, NISCH, NIT2, NKTR, NOMO1, NOMO2, NOTCH4, NPDC1, NPR2, NPW, NRCAM, NRROS, NSUN5, NTN4, NUDT1, NUDT9, NUMA1, NUSAP1, OSBPL8, OSTC, OTULIN, P3H3, PBX3, PCGF6, PDGFA, PDGFB, PDIA5, PDPR, PER2, PGAP6, PGGHG, PHF5A, PHKB, PIK3R1, PILRB, PIP5K1C, PKIA, PKIG, PKMYT1, PKN1, PKN3, PLA2G4B, PLAU, PLCG1, PLD6, PLEC, PLEKHB2, PLEKHM1, PLIN5, PLTP, PLXNA3, PLXNB2, PNPLA6, PNPO, POFUT2, POLD1, POLE3, POLR3A, POLRMT, POMT1, POMT2, PPIL3, PPP1R3C, PPP2CA, PREX1, PRKACB, PRKAG2, PRPF18, PRPF40A, PRRC2A, PTGS1, PTGS2, PTHLH, PTPN2, PTPN23, PTPRF, PTPRM, PXN, QSOX1, RAB12, RAB1A, RAB24, RAB2B, RAD21, RAD51AP1, RAI1, RALB, RAP1GDS1, RASA2, RASSF6, RBBP9, RBM12, RBM6, RBMS1, RCAN1, RERE, RFC3, RFNG, RFTN1, RGPD8, RHBDL2, RHOT2, RIOK1, RIOK3, RNF11, RNF44, RPL21, RPL41, RPS6KA3, RPS6KA4, RRAS2, RRM2B, RRP15, RSAD1, RSL24D1, SCAMP1, SCARB1, SCARF1, SDCBP, SEC24C, SEH1L, SELENON, SELENOO, SEMA3A, SEMA3F, SEMA4D, SERPINB2, SERTAD2, SETDB1, SFI1, SFXN1, SGSH, SH2B1, SH3PXD2B, SH3TC1, SHANK3, SIK1, SIN3B, SLC12A4, SLC17A9, SLC19A1, SLC25A24, SLC25A29, SLC36A1, SLC38A10, SLC40A1, SLC45A3, SLC4A11, SLC4A2, SMARCE1, SMC4, SMN1, SMPD1, SMTN, SNAP23, SNPH, SNRNP70, SNX2, SOX13, SPC25, SPCS3, SPG21, SPTAN1, SPTBN5, SRC, SREBF1, SRFBP1, SRRM2, SRSF6, SSTR2, STAB1, STARD3, SUB1, SUGP2, SULF2, SULT1B1, SYF2, SYMPK, TACC3, TAF1C, TAOK2, TARDBP, TBC1D9B, TBCA, TCEA1, TCEAL8, TCF3, TCIRG1, TDRD1, TERF1, TFDP1, TFRC, TIMCC, TIMM23B, TMC6, TMEM131L, TMEM132A, TMEM14B, TMEM14C, TMEM167A, TMEM170A, TMEM39B, TMEM94, TMUB2, TNFRSF1A, TNFRSF25, TNFSF15, TOB1, TPM3, TRA2B, TRIM13, TRIM5, TRUB1, TSC2, TSC22D1, TSC22D4, TSEN15, TTC13, TTC17, TTLL3, TTYH3, TUBGCP2, TUBGCP6, TVP23B, TWSG1, TXNDC11, TYRO3, TYW3, UACA, UBA52, UBE2D2, UBE2F, UBE2Q2, UBQLN3, UNKL, USP1, USP38, USP48, VAMP7, VPS18, VSIG2, WDR27, WDR43, WDR81, WDR90, WWP2, WWTR1, XTBD1, YEATS2, YME1L1, YWHAE, ZFAND6, ZFYVE19, ZMYM3, ZMYM6, ZNF2, ZNF384, ZNF500, ZNF514, ZNF586, ZNF589, ZNF598, ZNF692, ZNF800, ZNF839, ZRANB2, ZSCAN31, ZSWIM8
Column: pone.0047421.s004.xls-Table_S3-List_of_genes_restored_more_than_30_by_LOX-1_antibody
Caption: List of LOX-1 antibody sensitive upregulated and downregulated genes (≥1.5-fold difference, p<0.05) that were defined as those that reversed to control values by more than ≥30%. (XLS)  Click here for additional data file

Genes (450): ABCA1, ABCB6, ABCC10, ABCG1, ABRAXAS1, ACADVL, ACAT2, ADAM15, ADAMTS1, ADAMTS18, ADAMTS6, ADAMTS9, ADCY4, ADCY6, ADGRG6, ADM, AGAP4, AGAP6, AKAP17A, AKNA, ALG13, ALYREF, AMD1, AMT, ANGEL1, ANKZF1, ANO2, ANPEP, ANTXR1, AP1S2, AP2A2, APLN, APLP2, ARHGAP24, ARID3A, ARID5B, ARL16, ARL5A, ART4, ASB9, ATOH8, ATRN, AUTS2, BAMBI, BCL7B, BCLAF1, BEX3, BHLHE40, BIRC2, BOLA2, BRICD5, BRWD1, BTG1, BZW1, CAD, CBFB, CCDC28A, CCDC34, CCNC, CCNYL1, CCT6A, CDC26, CDC42, CDCP1, CDK5RAP3, CENPA, CENPT, CEP15, CERS2, CETP, CHKB, CHMP2B, CHMP5, CHN2, CHRNA5, CHST1, CHST10, CHSY3, CKS2, CLDN23, CLK2, CLOCK, CLSTN1, CNKSR3, CNTNAP1, COL4A5, COL4A6, COL8A1, CORO7, COX19, COX20, CREB1, CRIPT, CSAD, CTIF, CTSA, CUL9, CXCR4, CXXC5, CYP26B1, CYTH2, D2HGDH, DCHS1, DDIT4L, DENND3, DENND4B, DEPP1, DGCR2, DGKA, DIDO1, DLG4, DMWD, DNAJB6, DNM2, DOCK6, DPM1, DUS1L, DUSP23, DUT, DYNC1H1, DYNLT2B, DYSF, E2F7, EFNA1, EFNB1, EIF2AK3, ELOVL4, ENSA, EP400, EPHA2, ETNK1, ETS2, EXOC3, EXTL3, EZH2, F2RL3, FAM156A, FAM156B, FBN2, FCRLB, FHIP2B, FILIP1L, FLNA, FLNB, FLRT3, FNBP4, FNTA, FXR1, FYTTD1, G0S2, GAA, GABBR1, GABRE, GAR1, GATC, GBA2, GDF15, GIT1, GNB4, GOLGA8B, GON4L, GPR137C, GRB2, GRN, GSDMB, GTF3C1, HECTD4, HELZ, HERC2, HES1, HEY1, HEY2, HHEX, HMGCS1, HMOX1, HNRNPA2B1, HOXD1, HSD17B2, HSPG2, HTT, HYOU1, ID2, IDI1, IDUA, IGFALS, IGFBP2, ING3, INIP, INSIG1, INTS1, ITGB5, ITPKB, KCNH6, KDR, KHNYN, KIAA0408, KIF5B, KIFC2, KIT, KITLG, KLF4, KLHL4, LAMA5, LAMB2, LAMB3, LARP1B, LARP6, LBH, LIME1, LIPG, LPIN2, LRFN4, LRIG1, LSM12, LSM8, LTBR, LYSMD2, MAFB, MAN2C1, MAP1A, MAP3K12, MATR3, MED12, MED30, MEGF8, METTL21A, MIB2, MICAL1, MICALL2, MIER1, MIGA2, MKNK1, MKNK2, MMP14, MNS1, MOGS, MORC2, MSMO1, MYCN, MYO3B, MYO9B, N4BP2L2, NAGLU, NAV2, NBPF3, NCKAP1, NCOA7, NDUFA7, NDUFAF7, NEDD9, NENF, NFE2L1, NIP7, NKTR, NOMO1, NOMO2, NOTCH4, NPR2, NR3C1, NSUN5, NUDCD2, NUDT9, OGT, OSBPL8, OSGIN2, P3H3, PALD1, PCDH17, PDE4B, PDGFA, PDGFB, PER2, PGF, PHKB, PHLDA1, PILRB, PKIA, PLA2G4B, PLAC8, PLCG1, PLD6, PLEC, PLEKHM1, PLIN5, PLPP3, PLXNA3, PLXNB2, PNO1, PNPT1, POLD1, POLR1D, POLRMT, POMT1, POMT2, PPCS, PPP1R3C, PPP2CA, PPP4R4, PREX1, PRKACB, PRKAG2, PRKD2, PRRC2A, PTGS1, PTGS2, PTHLH, PTPN2, PTPN23, PTPRF, QRFPR, QSOX1, RAB12, RAD21, RAD51AP1, RALB, RAP1GDS1, RASA2, RASL10A, RASSF6, RBM12, RBM33, RBM5, RBMS1, RCAN1, RFC3, RNF11, RNF31, RNF44, ROBO4, RSAD1, RSL24D1, RSRP1, SCAMP1, SCARF1, SDCBP, SDHAF3, SEH1L, SELENOO, SEMA3A, SEMA3F, SERPINB2, SERTAD2, SETDB1, SF3B1, SFR1, SFXN1, SGSH, SH2B1, SH2D3C, SH3PXD2B, SH3TC1, SHANK3, SIN3B, SLC12A4, SLC16A12, SLC17A9, SLC19A1, SLC25A37, SLC36A1, SLC38A10, SLC40A1, SLC45A3, SLC4A11, SLC4A2, SLC5A6, SMAD6, SMAD9, SMARCE1, SMG7, SMIM19, SMN1, SNRNP27, SPC25, SPG21, SPSB1, SPTBN5, SPTSSA, SRC, SREBF1, SRRM2, SSTR2, ST8SIA4, STAB1, SUB1, SUGP2, SULF2, SYMPK, TAF1C, TAOK2, TBC1D32, TCAF1, TCAIM, TCEA1, TCIM, TCIRG1, TDRD1, TENT5A, TFAM, TFRC, THSD1, TMC6, TMEM131L, TMEM132A, TMEM14B, TMEM167A, TMEM170A, TMEM94, TNFRSF25, TNFSF14, TOB1, TPM3, TRIB1, TRIM13, TSC2, TSC22D1, TSC22D4, TTC17, TTLL3, TXNDC11, TYW3, UACA, UBE2Q2, UBQLN3, UNKL, USP1, USP38, VAMP7, VIP, WDR43, WDR81, WSCD1, WTAP, WWP2, XPNPEP3, YEATS2, YJU2B, ZFAND6, ZFYVE19, ZNF280D, ZNF337, ZNF384, ZNF430, ZNF486, ZNF514, ZNF549, ZNF586, ZNF598, ZNF692, ZNF800, ZNF839
Column: pone.0047421.s002.xls-Table_S1-Unnamed_1
Caption: profile. After 12 hours of exposure, however, the expression of close to 1500 genes (**Table S1**)  List of differentially expressed genes (≥2-fold difference, p<0.01). (XLS)  Click here for additional data file

Genes (1206): ABCA1, ABCB6, ABCC10, ABCG1, ABHD15, ABRACL, ABRAXAS1, ACADVL, ACAT2, ACO2, ACOT7, ACTA2, ACTN4, ADAM15, ADAMTS1, ADAMTS18, ADAMTS6, ADAMTS9, ADAMTSL1, ADAP1, ADCY4, ADCY6, ADGRF5, ADGRG6, ADM, ADSS2, AEBP1, AGAP4, AGAP6, AGPAT4, AHDC1, AHNAK, AHNAK2, AK1, AKAP17A, AKNA, ALDOC, ALG13, ALKBH1, ALYREF, AMD1, AMT, ANAPC10, ANGEL1, ANGPT2, ANKRD52, ANKZF1, ANO2, ANPEP, ANTXR1, AP1S2, AP2A2, APLN, APLP2, APPL2, ARGLU1, ARHGAP24, ARHGAP33, ARHGEF17, ARHGEF2, ARID3A, ARID5B, ARK2N, ARL16, ARL2, ARL5A, ARPC5L, ART4, ASB9, ATG12, ATG3, ATG9A, ATL3, ATOH8, ATP1A1, ATP23, ATP2A2, ATP2B4, ATP5IF1, ATP5MG, ATP6V0A1, ATP6V1G1, ATP7B, ATRN, AURKA, AUTS2, AZIN1, BAG3, BAG6, BAMBI, BANP, BCAR1, BCCIP, BCL7B, BCLAF1, BEX3, BEX4, BHLHE40, BIRC2, BLOC1S5, BLOC1S6, BLVRA, BLZF1, BMI1, BNIP2, BOD1, BOLA2, BOLA3, BPGM, BPNT1, BRICD5, BRWD1, BTBD3, BTBD7, BTG1, BZW1, C11orf58, C19orf53, C1orf53, C1orf54, C21orf58, C5orf24, C8orf76, C9orf78, CABIN1, CAD, CALCRL, CALD1, CAPN10, CARHSP1, CASP2, CAV2, CBFB, CBX5, CCDC28A, CCDC32, CCDC34, CCDC59, CCDC85A, CCDC90B, CCDC9B, CCNB2, CCNC, CCNL1, CCNQ, CCNYL1, CCR6, CCT6A, CD276, CD58, CD59, CDC25C, CDC26, CDC40, CDC42, CDC42EP4, CDCA7L, CDCP1, CDH5, CDK5RAP3, CDK7, CDRT4, CENATAC, CENPA, CENPN, CENPT, CEP15, CEP170, CEP20, CERCAM, CERS2, CETP, CFAP74, CGGBP1, CGRRF1, CHD8, CHKB, CHMP2A, CHMP2B, CHMP5, CHN2, CHRNA5, CHST1, CHST10, CHST14, CHST15, CHSY3, CHTF18, CIAO2A, CIC, CIDEA, CIRBP, CISD1, CKAP2L, CKAP4, CKS1B, CKS2, CLCN6, CLDN23, CLIC3, CLIC4, CLIP2, CLK1, CLK2, CLN3, CLOCK, CLPTM1, CLSTN1, CMC2, CMSS1, CNBP, CNIH1, CNKSR3, CNOT7, CNOT9, CNRIP1, CNTNAP1, COA3, COA8, COL4A2, COL4A5, COL4A6, COL6A1, COL8A1, COLGALT1, COMMD1, COMMD10, COPS8, COQ10B, COQ3, CORO7, COX19, COX20, CRBN, CRCP, CREB1, CRIPT, CSAD, CSRNP1, CTIF, CTSA, CUL9, CWC27, CXCR4, CXXC5, CYB561, CYB5R2, CYP26B1, CYTH2, D2HGDH, DACH1, DAG1, DBNDD2, DCHS1, DCTPP1, DCUN1D5, DDIT4L, DDX19B, DENND1A, DENND3, DENND4B, DENR, DEPP1, DERA, DGCR2, DGKA, DGKQ, DGUOK, DIDO1, DIMT1, DLG4, DMWD, DNAJB4, DNAJB6, DNAL1, DNM2, DOCK6, DPH3, DPH5, DPM1, DPP7, DSTN, DUS1L, DUSP19, DUSP23, DUT, DYNC1H1, DYNLL2, DYNLT2B, DYRK1A, DYSF, E2F7, EBAG9, ECE1, EDEM2, EDN1, EEF1E1, EFCAB11, EFNA1, EFNB1, EGFL7, EGR1, EIF1B, EIF2A, EIF2AK3, EIF2AK4, EIF4G1, EIF4G2, EIF5, ELF1, ELOVL4, EMC6, ENG, ENO2, ENSA, ENTPD6, EP400, EPHA2, EPHA4, EPHB2, ERBB2, ERC1, ERCC8, ERI3, ERRFI1, ESRRA, ETFRF1, ETNK1, ETS2, EVC, EXD2, EXOC3, EXOC7, EXOSC8, EXOSC9, EXTL3, EZH2, F2RL3, FAM120AOS, FAM156A, FAM156B, FAM162A, FAM177A1, FAM234A, FAM32A, FAM3C, FAM43A, FAM53C, FAN1, FARSB, FASTKD5, FBN2, FBXO22, FBXO5, FCF1, FCRLB, FDFT1, FGFR3, FHIP2B, FIBP, FILIP1L, FKBP10, FKBP5, FKTN, FLNA, FLNB, FLRT3, FNBP4, FNTA, FOXK1, FRG1, FRMD8, FSTL1, FUBP1, FXR1, FYN, FYTTD1, G0S2, G3BP1, GAA, GAB2, GABBR1, GABBR2, GABPB2, GABRE, GALNS, GAR1, GAS6, GATC, GBA2, GCH1, GCLM, GCN1, GCSH, GDF15, GDPD1, GDPD5, GEMIN6, GGA1, GIMAP4, GIT1, GJC1, GLO1, GMIP, GMPS, GNA11, GNAI3, GNB4, GOLGA3, GOLGA8B, GON4L, GOSR2, GPC2, GPN2, GPR137C, GPR3, GPR37, GPSM2, GRB10, GRB2, GRN, GSDMB, GSK3B, GSTA4, GTF2E2, GTF2IRD2B, GTF3C1, H1-2, H2AC20, HACL1, HACL2, HADH, HAS2, HAT1, HAUS2, HCFC1R1, HDDC2, HDLBP, HEATR5B, HECTD4, HELZ, HERC2, HES1, HEY1, HEY2, HHEX, HIC1, HIGD1A, HILPDA, HINT3, HIP1R, HIRIP3, HMGA2, HMGB1, HMGB2, HMGCS1, HMOX1, HNRNPA1, HNRNPA2B1, HNRNPLL, HOXA10, HOXD1, HPRT1, HSD17B2, HSPA14, HSPG2, HTRA1, HTT, HYAL2, HYOU1, IARS2, ID2, IDI1, IDUA, IFFO1, IFFO2, IFT172, IFTAP, IGFALS, IGFBP2, IL17RD, IL18, IL6, IMMP2L, IMPA1, ING3, INIP, INKA1, INPP1, INSIG1, INTS1, INTS6, IPO4, IPO7, IPO9, IRF2BP2, ITGA2, ITGB5, ITPKB, JAZF1, JPT1, JUP, KCNH6, KDR, KHDC4, KHNYN, KIAA0408, KIAA0753, KIF1C, KIF5B, KIFC2, KIT, KITLG, KLF2, KLF4, KLHDC2, KLHDC3, KLHL28, KLHL3, KLHL4, KMT5B, KRCC1, KRT10, LACTB2, LAMA4, LAMA5, LAMB2, LAMB3, LANCL2, LARP1B, LARP6, LBH, LCAT, LDLR, LHX6, LIAT1, LIME1, LIPG, LIX1L, LMF2, LPAR6, LPIN2, LRFN4, LRIG1, LRRC28, LRRC42, LRRC57, LSM1, LSM12, LSM2, LSM3, LSM5, LSM8, LTBP3, LTBP4, LTBR, LUC7L3, LYPLA1, LYSMD2, LZIC, MACF1, MAFB, MAFG, MAGOH, MALL, MALSU1, MAN2A2, MAN2C1, MANBAL, MAP1A, MAP1B, MAP3K12, MAP3K20, MAPK8IP3, MAPKBP1, MAT2B, MATCAP1, MATR3, MBD1, MBD4, MBOAT7, MBTPS1, MCAM, MCUB, MCUR1, MED12, MED19, MED30, MED31, MED4, MED6, MED7, MEF2A, MEF2C, MEGF8, MERTK, METTL17, METTL21A, MGAT1, MGAT4B, MIB2, MICAL1, MICALL2, MICU2, MIER1, MIGA2, MKKS, MKNK1, MKNK2, MLEC, MMADHC, MMP14, MMP2, MNAT1, MNS1, MOB1A, MOB4, MOGS, MORC2, MORF4L2, MPC1, MPRIP, MPZL2, MRPL11, MRPL13, MRPL14, MRPL16, MRPL18, MRPL19, MRPL30, MRPL32, MRPL36, MRPL42, MRPL50, MRPS17, MRPS6, MSL3, MSMO1, MSRB2, MST1, MT1X, MTCL2, MTOR, MTPN, MX1, MYBBP1A, MYCN, MYH9, MYO3B, MYO9B, MZT1, N4BP2L2, NAGLU, NAV2, NAXD, NBPF3, NCKAP1, NCOA7, NCOR2, NDRG1, NDST1, NDUFA7, NDUFAB1, NDUFAF1, NDUFAF2, NDUFAF7, NDUFB11, NDUFB5, NDUFB6, NDUFC1, NDUFS4, NECTIN2, NEDD9, NENF, NES, NEURL4, NFATC1, NFE2L1, NHP2, NHSL3, NIP7, NISCH, NIT2, NKTR, NMRK1, NMT2, NOD1, NOL12, NOMO1, NOMO2, NOTCH1, NOTCH4, NPAS2, NPDC1, NPR2, NPW, NR3C1, NR5A2, NRCAM, NRP1, NRROS, NSMCE2, NSUN5, NTN4, NUDCD2, NUDT1, NUDT9, NUFIP2, NUMA1, NUP50, NUSAP1, NXT1, OGT, OPN3, OSBPL8, OSGIN2, OSTC, OTULIN, P3H3, P4HA1, PABPC1L, PAFAH1B3, PALD1, PAPPA, PBK, PBX3, PCDH10, PCDH17, PCGF6, PCLAF, PCYOX1L, PDCD10, PDCD6, PDCD7, PDCL3, PDE4B, PDGFA, PDGFB, PDHX, PDIA5, PDLIM7, PDPR, PDS5A, PEAR1, PER2, PGAP6, PGF, PGGHG, PHAX, PHF5A, PHKB, PHLDA1, PHLDA2, PHLDB2, PIAS2, PIEZO1, PIGA, PIK3R1, PILRB, PIM3, PIP5K1C, PISD, PITPNA, PITRM1, PKIA, PKIG, PKMYT1, PKN1, PKN3, PLA2G4B, PLAC8, PLAU, PLCG1, PLD6, PLEC, PLEKHB2, PLEKHM1, PLIN3, PLIN5, PLPP3, PLTP, PLXNA2, PLXNA3, PLXNB2, PNO1, PNPLA6, PNPO, PNPT1, POFUT1, POFUT2, POLD1, POLE3, POLR1D, POLR3A, POLRMT, POMT1, POMT2, PPCS, PPHLN1, PPIL1, PPIL3, PPM1A, PPP1R3C, PPP2CA, PPP2CB, PPP2R5C, PPP4R4, PREX1, PRKAB1, PRKACB, PRKAG2, PRKD2, PRKDC, PRKRA, PRORP, PROSER2, PRPF18, PRPF3, PRPF40A, PRPS2, PRRC2A, PRRX2, PSMD12, PSMD5, PSMD6, PSMF1, PTGFRN, PTGS1, PTGS2, PTHLH, PTPN2, PTPN23, PTPRF, PTPRM, PTRH1, PTS, PXN, QRFPR, QSOX1, RAB11A, RAB12, RAB13, RAB1A, RAB23, RAB24, RAB2B, RAB32, RAB35, RAD21, RAD51AP1, RAI1, RALB, RANBP1, RAP1GDS1, RASA2, RASL10A, RASSF6, RBBP8, RBBP9, RBM12, RBM3, RBM33, RBM5, RBM6, RBMS1, RCAN1, RERE, RFC3, RFNG, RFTN1, RGPD8, RGS11, RGS4, RHBDF1, RHBDL2, RHOT2, RIOK1, RIOK3, RMDN3, RNF11, RNF31, RNF44, ROBO4, ROCK2, RP2, RPL10A, RPL21, RPL23A, RPL26L1, RPL41, RPS6KA3, RPS6KA4, RRAGB, RRAS2, RRM2B, RRP15, RSAD1, RSL24D1, RSRC1, RSRP1, RTCA, S100A11, SAAL1, SAMD9L, SCAMP1, SCARB1, SCARF1, SCNN1D, SCO1, SDCBP, SDHAF2, SDHAF3, SDHAF4, SDHD, SEC16A, SEC24C, SEH1L, SELENOK, SELENON, SELENOO, SEMA3A, SEMA3F, SEMA4D, SERPINB2, SERPINB8, SERPINH1, SERTAD1, SERTAD2, SETDB1, SF3B1, SFI1, SFR1, SFXN1, SGSH, SGSM2, SH2B1, SH2D3C, SH3GLB1, SH3PXD2B, SH3TC1, SHANK3, SHCBP1, SIK1, SIN3B, SKA2, SKP1, SLC12A4, SLC16A12, SLC17A9, SLC19A1, SLC25A24, SLC25A29, SLC25A3, SLC25A37, SLC25A46, SLC26A6, SLC30A5, SLC35G2, SLC36A1, SLC38A10, SLC39A14, SLC40A1, SLC45A3, SLC4A11, SLC4A2, SLC4A5, SLC5A6, SLC5A8, SLF2, SMAD6, SMAD9, SMAP1, SMARCE1, SMC4, SMG1, SMG7, SMIM12, SMIM19, SMN1, SMPD1, SMTN, SNAP23, SNAPC1, SNAPIN, SNPH, SNRK, SNRNP27, SNRNP35, SNRNP70, SNX11, SNX2, SNX7, SOCS3, SOX13, SPC25, SPCS3, SPG21, SPN, SPRED1, SPSB1, SPTAN1, SPTBN5, SPTSSA, SRC, SREBF1, SRFBP1, SRP19, SRP72, SRPX, SRRM2, SRSF3, SRSF6, SSTR2, ST3GAL6, ST8SIA4, STAB1, STARD13, STARD3, STC1, STK36, STMN3, STX3, STX7, SUB1, SUCLG1, SUGCT, SUGP2, SULF2, SULT1B1, SYF2, SYMPK, SZRD1, TACC3, TACO1, TAF1C, TAOK2, TARDBP, TBC1D32, TBC1D9B, TBCA, TBPL1, TCAF1, TCAIM, TCEA1, TCEAL3, TCEAL4, TCEAL8, TCF3, TCIM, TCIRG1, TDRD1, TENT4B, TENT5A, TERF1, TFAM, TFDP1, TFRC, TGDS, THAP10, THOC7, THSD1, TIGAR, TIMCC, TIMM10, TIMM23B, TIMP2, TIPE3, TIPRL, TMC6, TMEM126B, TMEM131L, TMEM132A, TMEM141, TMEM14B, TMEM14C, TMEM167A, TMEM170A, TMEM183A, TMEM214, TMEM39B, TMEM60, TMEM94, TMOD3, TMUB2, TNFRSF10D, TNFRSF1A, TNFRSF25, TNFSF14, TNFSF15, TNK2, TOB1, TOMM22, TP53BP1, TPM3, TPP1, TRA2B, TRAK1, TRIB1, TRIM13, TRIM5, TRIM7, TRNP1, TRRAP, TRUB1, TSC2, TSC22D1, TSC22D4, TSEN15, TSKU, TSPAN14, TTC13, TTC17, TTLL3, TTYH3, TUBB3, TUBGCP2, TUBGCP6, TVP23B, TWSG1, TXNDC11, TYRO3, TYW3, UACA, UBA52, UBASH3B, UBE2D2, UBE2D4, UBE2E2, UBE2F, UBE2G1, UBE2J1, UBE2N, UBE2Q2, UBL3, UBL5, UBQLN3, UCHL5, UNKL, USP1, USP38, USP48, UTP11, UTP23, VAMP7, VBP1, VIP, VPS18, VSIG2, VTA1, VWF, WDR27, WDR33, WDR43, WDR81, WDR90, WFS1, WLS, WNK1, WSB1, WSCD1, WTAP, WTIP, WWP2, WWTR1, XPNPEP3, XTBD1, YEATS2, YJU2B, YME1L1, YRDC, YWHAE, ZFAND6, ZFYVE19, ZFYVE26, ZMAT3, ZMYM3, ZMYM6, ZNF2, ZNF207, ZNF277, ZNF280D, ZNF337, ZNF384, ZNF430, ZNF486, ZNF500, ZNF514, ZNF549, ZNF583, ZNF585A, ZNF586, ZNF589, ZNF593, ZNF598, ZNF654, ZNF669, ZNF674, ZNF692, ZNF800, ZNF83, ZNF839, ZNHIT3, ZRANB2, ZSCAN31, ZSWIM1, ZSWIM8
Column: pone.0047421.s003.xls-Table_S2-Unnamed_1
Caption: selection (≥2-fold, p<0.01) yielded 596 genes with 221 of them downregulated and 375 upregulated (**Table S2**)  List of differentially expressed genes (≥1.5-fold difference, p<0.05). (XLS)  Click here for additional data file

Paper: PMC3480370
